Paper: PMC6223101
Gene lists read by software from the paper's tables and supplementary files (Rummagene). Names were converted to human gene symbols, whatever the organism studied; row order is not kept.

Column: fimmu-09-02411.nxml--Gene
Genes (9): STAT3, IL2RA, CTLA4, DOCK8, FOXP3, TTC7A, LRBA, SKIC3, STAT1
